Gene lists read by software from the paper's tables and supplementary files (Rummagene). Names were converted to human gene symbols, whatever the organism studied; row order is not kept.

Genes (5): C4A, APP, C3, PSEN2, C2
Column: cells-11-01860.nxml--Donor

Paper: PMC9221152
